Paper: PMC9170110
Source: Rummagene, which extracts columns of genes from supplementary tables. Genes are given as human symbols even where the study used another organism, and not in the table's order.

Column: pgen.1010161.s046.xlsx-DEP_DBP-nearestGene
Caption: traits, we identified 76 loci associated with depression (condFDR < 0.01 and conjFDR <0.05) (**S6 Table**)  CondFDR 0.01 DEP vs Trait2 Loci.(XLSX)  Click here for additional data file
Genes (26): ASTN2 ATP13A4 BEND4 BLTP1 BTN2A1 CHD6 ENOX1 FADS2 L3MBTL2 LRFN5 MAPK12 MTHFD1 MYO18A PCLO RBFOX1 RCN1 RERE RPS6KL1 RSRC1 SHISA9 SLC7A9 SORCS3 SOX5 SPPL3 TCF4 TMEM64

Column: pgen.1010161.s046.xlsx-DEP_BMI-nearestGene
Caption: traits, we identified 76 loci associated with depression (condFDR < 0.01 and conjFDR <0.05) (**S6 Table**)  CondFDR 0.01 DEP vs Trait2 Loci.(XLSX)  Click here for additional data file
Genes (28): AGBL4 BEND4 CACNA1E COP1 COX7A2L DCDC1 DENND1A DENND1B DRD2 ENOX1 FH FHIT IQCK LRFN5 NEGR1 NFIA NR4A2 PIPOX PXDNL RAB27B RBFOX1 RCN1 RERE RFTN2 RSRC1 SORCS3 TENM2 ZNF536

Column: pgen.1010161.s046.xlsx-DEP_TG-nearestGene
Caption: traits, we identified 76 loci associated with depression (condFDR < 0.01 and conjFDR <0.05) (**S6 Table**)  CondFDR 0.01 DEP vs Trait2 Loci.(XLSX)  Click here for additional data file
Genes (25): ASTN2 ATP13A4 BLTP1 BTN2A1 CHD7 COP1 CRYBA1 DRD2 FADS2 L3MBTL2 LRFN5 MTHFD1 NEGR1 NFAM1 PCLO RBFOX1 RCN1 RERE RSRC1 SLC30A9 SORCS3 SOX5 TCF4 TMEM106B TUBGCP6

Column: pgen.1010161.s046.xlsx-DEP_SBP-nearestGene
Caption: traits, we identified 76 loci associated with depression (condFDR < 0.01 and conjFDR <0.05) (**S6 Table**)  CondFDR 0.01 DEP vs Trait2 Loci.(XLSX)  Click here for additional data file
Genes (27): ADK ASTN2 BEND4 BTN2A1 CACNA1E CHD6 COP1 DTL ENOX1 EP300 LRFN5 MAPK12 MTHFD1 MYO18A NEGR1 OLFM4 RBFOX1 RCN1 RERE RPS6KL1 RSRC1 SHISA9 SLC7A9 SORCS3 SPPL3 TCF4 TENM2

Column: pgen.1010161.s046.xlsx-DEP_CRP-nearestGene
Caption: traits, we identified 76 loci associated with depression (condFDR < 0.01 and conjFDR <0.05) (**S6 Table**)  CondFDR 0.01 DEP vs Trait2 Loci.(XLSX)  Click here for additional data file
Genes (19): BTN2A1 COP1 DENND1A ENOX1 FADS2 L3MBTL2 LRFN5 MTHFD1 NEGR1 NR4A2 OLFM4 PIPOX RBFOX1 RCN1 RSRC1 SHISA9 SLC30A9 SORCS3 TCF4

Column: pgen.1010161.s046.xlsx-DEP_HDL-nearestGene
Caption: traits, we identified 76 loci associated with depression (condFDR < 0.01 and conjFDR <0.05) (**S6 Table**)  CondFDR 0.01 DEP vs Trait2 Loci.(XLSX)  Click here for additional data file
Genes (24): BTN2A1 CACNA1E CHD7 CRYBA1 DCC DENND1A ENOX1 FADS2 L3MBTL2 LRFN5 MTHFD1 NEGR1 NFAM1 PMFBP1 RBFOX1 RCN1 RPS6KL1 RSRC1 SHISA9 SLC30A9 SORCS3 SOX5 TCF4 TMEM106B

Column: pgen.1010161.s048.xlsx-DEP_SBP-nearestGene
Caption: or more of the CVD risk factors. Table 1, Figs 2 and S29–S35 and **S8**  ConjFDR 0.05 DEP vs Trait2 novelty with overlap.(XLSX)  Click here for additional data file
Genes (23): ADK AFAP1 AREL1 BPTF CACNA1E CHD6 CSTPP1 GLP2R HDAC4 IFT81 MAD1L1 NEGR1 RERE RGS6 RSRC1 SOX6 TCF4 TMEM161B TMEM64 TMPRSS5 TUBGCP6 WASF3 ZFYVE1

Column: pgen.1010161.s048.xlsx-DEP_DBP-nearestGene
Caption: or more of the CVD risk factors. Table 1, Figs 2 and S29–S35 and **S8**  ConjFDR 0.05 DEP vs Trait2 novelty with overlap.(XLSX)  Click here for additional data file
Genes (20): CHD6 CSTPP1 DENND1B DNMBP ELAVL4 FADS2 GLP2R HDAC4 KCNG3 PGBD1 PROX2 RBFOX1 RCN1 RERE SOX6 TCF4 TMEM161B TMEM64 TUBGCP6 WASF3

Column: pgen.1010161.s048.xlsx-DEP_T2D-nearestGene
Caption: or more of the CVD risk factors. Table 1, Figs 2 and S29–S35 and **S8**  ConjFDR 0.05 DEP vs Trait2 novelty with overlap.(XLSX)  Click here for additional data file
Genes (5): CARS1 FADS2 IQCK POU5F1 SYT4

Column: pgen.1010161.s048.xlsx-DEP_TG-nearestGene
Caption: or more of the CVD risk factors. Table 1, Figs 2 and S29–S35 and **S8**  ConjFDR 0.05 DEP vs Trait2 novelty with overlap.(XLSX)  Click here for additional data file
Genes (10): BPTF BTN1A1 CSTPP1 DRD2 FADS2 KCNG3 KDM3A NEGR1 RBFOX1 TMEM106B

Column: pgen.1010161.s048.xlsx-DEP_HDL-nearestGene
Caption: or more of the CVD risk factors. Table 1, Figs 2 and S29–S35 and **S8**  ConjFDR 0.05 DEP vs Trait2 novelty with overlap.(XLSX)  Click here for additional data file
Genes (8): BPTF CHD7 CSTPP1 DBX1 FADS2 NCOA2 NFAM1 TMEM106B

Column: pgen.1010161.s048.xlsx-DEP_LDL-nearestGene
Caption: or more of the CVD risk factors. Table 1, Figs 2 and S29–S35 and **S8**  ConjFDR 0.05 DEP vs Trait2 novelty with overlap.(XLSX)  Click here for additional data file
Genes (8): ASCC3 FADS2 HLA-B LUZP1 NECTIN2 PMFBP1 RANGAP1 RSRC1

Column: pgen.1010161.s048.xlsx-DEP_TC-nearestGene
Caption: or more of the CVD risk factors. Table 1, Figs 2 and S29–S35 and **S8**  ConjFDR 0.05 DEP vs Trait2 novelty with overlap.(XLSX)  Click here for additional data file
Genes (6): FADS2 LUZP1 PMFBP1 RANGAP1 SORCS3 TP53

Column: pgen.1010161.s047.xlsx-T2D_DEP-nearestGene
Caption: 131, 915 and 924 associated with CAD, SBP and DBP respectively, conditionally on depression. (**S7 Table**)  CondFDR 0.01 Trait2 vs DEP Loci.(XLSX)  Click here for additional data file
Genes (44): ABO ACSL1 ADCY5 APOE ARAP1 CCHCR1 CDKAL1 CMIP CRB2 CTRB1 FADS2 FTO GLP2R HMG20A HMGA2 HNF1B HSF1 IGF2BP2 IL17REL JAZF1 KCNJ11 KCNQ1 LAMA1 LINGO2 MAP3K11 NOTCH2 PLEKHA1 PPARG PRKG1 PRR11 RBMS1 RSPH6A SLC30A8 SLCO4C1 SPRY2 TCF7L2 THADA UBE2E2 UBE3D VPS33B WFS1 ZC3H11B ZMIZ1 ZZEF1

Column: pgen.1010161.s047.xlsx-DBP_DEP-nearestGene
Caption: 131, 915 and 924 associated with CAD, SBP and DBP respectively, conditionally on depression. (**S7 Table**)  CondFDR 0.01 Trait2 vs DEP Loci.(XLSX)  Click here for additional data file
Genes (595): ABHD17C ACVR1C ACVRL1 ACYP2 ADAMTS13 ADAMTS3 ADAMTS7 ADAMTS8 ADCY3 ADGRL4 ADGRV1 ADORA1 AGPAT4 AHRR AIG1 AKAP13 AKNA AKR1B10 ANK3 ANKDD1B ANKH ANO1 AOC1 APOLD1 ARAP2 ARHGAP24 ARHGAP26 ARHGAP29 ARHGAP42 ARHGEF28 ARHGEF3 ARID4A ARL15 ARMS2 ARPP21 ARRB2 ASB15 ASRGL1 ASXL3 ATP10A ATP12A ATP2B1 ATXN1 ATXN7 AUTS2 BAG3 BANP BAZ1B BCAP29 BCAR3 BCKDHB BCL11B BCL2 BCL7A BEND7 BICC1 BIRC6 BMAL1 BMP4 BMPR1B BTBD3 BZW2 C11orf65 C12orf75 C1GALT1 C1orf21 C20orf203 C22orf31 CACNA1C CACNA1D CACNB2 CADM2 CALN1 CAMK2N1 CAMTA1 CASZ1 CCDC150 CCDC190 CCM2 CCND2 CDC16 CDC25A CDC42EP3 CDH13 CDH2 CDK17 CDKAL1 CDKL1 CDKN2C CEP83 CFAP300 CFDP1 CHLSN CHN2 CHST11 CLCA2 CLN8 CLPB CMIP CNBD1 CNOT12 CNOT4 CNTFR CNTN5 COL12A1 COL16A1 COL21A1 COL4A1 COL4A4 COLEC11 CPEB4 CPS1 CRADD CREB5 CRISPLD2 CTBP2 CUBN CYP11B2 CYP27A1 CYP46A1 CYP4F2 DACH1 DCK DCLK2 DCP2 DENND2A DENND2B DGKB DGKH DIP2A DLC1 DLG2 DNAH11 DNAH3 DNAJC13 DNAJC18 DNHD1 DNM3 DOCK10 DOCK4 DOCK8 DOT1L DPEP1 DPF3 EBF2 EEFSEC EEPD1 EIF2AK4 ELMO1 ELMOD3 EMSY ENPEP EPC1 EPPK1 ERBB3 ERC2 ERG ESR1 ESRRG EVA1C EXOC6B EXT1 FAM120B FAM13A FAM168A FAM91A1 FBLN5 FBN1 FBN2 FBRSL1 FCGRT FERMT2 FES FGD4 FGD5 FGF5 FGF9 FHIP1B FHIP2A FHL5 FIP1L1 FLT3 FLT4 FNDC3B FOSL2 FOXK1 FOXN3 FOXP2 FRK FRMD4A FRS2 FUT2 GAB2 GADD45A GADD45B GDF2 GFPT1 GHR GLIS3 GLP2R GLYAT GMDS GNA11 GNB1 GNB4 GNG11 GPATCH2 GPR137B GRM7 GTF3C1 GXYLT1 HBS1L HDAC5 HDAC7 HDAC9 HEMK2 HERC3 HIF3A HIPK2 HIVEP2 HIVEP3 HK1 HNRNPH1 HOPX HRCT1 HRH1 HS3ST3A1 HSD17B12 HSF2BP ICA1L ID1 IGF1 IGFBP7 INO80 INPP5A INPP5B IRAK1BP1 IRS2 IRX1 ITGA9 ITGB5 JAG1 JARID2 JAZF1 JCAD JMJD1C JPH2 KANK1 KANK3 KAT2B KCNA3 KCNIP3 KCNJ5 KCNK5 KCNN3 KDM4B KIAA0040 KIF26A KIF2A KLF14 KLF2 KLHL29 LAMA1 LAMC1 LARGE1 LCORL LDB2 LEF1 LFNG LHFPL2 LIN9 LMNA LMO1 LRCH1 LRRC10B LRRC38 LSP1 LTBP4 LVRN MALRD1 MAP2K4 MAP3K20 MAPK4 MAPKAP1 MARK3 MARK4 MAST4 MBNL2 MBTPS1 MCF2L MDM2 MDM4 MECOM MECR MEF2A MEIS1 MERTK MFAP2 MICAL3 MIX23 MLLT10 MLLT6 MMP14 MRPL55 MTHFR MTHFSD MXD3 MXD4 MXI1 MXRA7 MYEOV MYH11 MYH6 MYO9B NACA NACC2 NAE1 NCALD NCOR2 NDUFAF6 NEDD4L NEK10 NFATC2 NFATC4 NFIA NFIB NFIX NHERF2 NHLRC2 NKD1 NKX2-2 NME9 NMU NOC3L NOTCH3 NOX4 NPNT NR2E3 NRCAM NREP NRG4 NRXN1 NTN1 NTN4 NUDC NUP210L NUP93 NXPE2 OCIAD1 ODAD2 ODF2 OLA1 OPRM1 OR51E1 OSGIN2 OVOL1 PACRG PAFAH1B1 PAPPA2 PAX6 PAX8 PCCB PCDH17 PCDH18 PCDH9 PCP4 PCSK6 PDE1A PDE3B PDGFC PDILT PDZRN4 PES1 PGPEP1 PHACTR2 PIAS1 PIEZO2 PIGL PIK3R3 PIP4K2A PITPNM2 PKN2 PKP4 PLAGL1 PLCB1 PLEKHG1 PLEKHH1 PLEKHM3 PLK2 PLPP3 PMP22 PODXL POLD3 POLR1A POLR3C POU2F1 PPARD PPARG PPM1E PPP2R2D PPP4R3B PRDM16 PREX1 PREX2 PRKAA1 PRKAG2 PRKCE PRKD3 PRKDC PRKG1 PRRC2B PSMB7 PTK2 PTPN1 PTPRD PTPRE PWWP2A PXMP4 PYGB QTGAL QTMAN RAD51B RALGAPA1 RALGPS1 RAP1A RAPGEF5 RARB RBFOX1 RBM20 RBM24 RBM47 RBMS3 RBPMS RERE RERG RGL3 RGS17 RGS6 RHBDL3 RHCG RNASEH2B RNF168 RNF220 ROBO1 RPP25 RPS6KA5 RRBP1 RSRC1 RUNX1 RXFP2 RYK SCN2A SDC2 SDCCAG8 SECISBP2L SEMA3C SENP2 SEPTIN9 SETBP1 SFMBT1 SGIP1 SGMS1 SH3TC2 SHROOM3 SIK2 SIPA1L2 SLC10A6 SLC17A3 SLC24A3 SLC25A37 SLC2A4RG SLC35F1 SLC4A10 SLC6A15 SLC6A2 SLC7A1 SLC7A2 SLC8A1 SMCR8 SMG6 SMIM20 SMOC1 SMOX SNRNP70 SNX31 SNX6 SORBS3 SORCS3 SOX5 SOX6 SPATA6 SPATS2L SPECC1 SPRY2 SRRM1 ST18 STARD6 STIM2 STK25 STK38L STRC STRN3 SULT1C2 SUPT16H SVEP1 SYNPO2L SYT1 SYVN1 TCIRG1 TDRD5 TENT5A TERT TET1 TFAP2D TFCP2L1 TG TGFB2 THADA THSD4 TIPRL TLK1 TLK2 TMEM108 TMEM160 TMEM17 TMEM26 TMEM64 TNFAIP8 TNRC6A TNS1 TP63 TPBG TPM1 TPRA1 TRIM29 TRIM47 TRIO TRIP12 TRPC4 TRPS1 TSHZ1 TSNARE1 TSPAN14 TTN TUBA1C TUSC3 UBASH3B UBE2E3 UBE4B UBN1 ULK4 UMODL1 USF3 USP36 UTP25 UTP4 VAT1L VGLL2 VPS53 VPS54 VSIG2 WAC WASF3 WDHD1 WDR7 WDR72 WNK2 XPR1 YEATS2 YES1 YLPM1 YOD1 YTHDC2 ZBTB17 ZBTB38 ZCCHC7 ZDHHC5 ZFAT ZFP36L1 ZHX3 ZNF100 ZNF101 ZNF235 ZNF318 ZNF385B ZNF423 ZNF438 ZNF536 ZNF667 ZNF777 ZNF793 ZNF804A ZNF827 ZNF831 ZZEF1

Column: pgen.1010161.s047.xlsx-CRP_DEP-nearestGene
Caption: 131, 915 and 924 associated with CAD, SBP and DBP respectively, conditionally on depression. (**S7 Table**)  CondFDR 0.01 Trait2 vs DEP Loci.(XLSX)  Click here for additional data file
Genes (68): ABCA1 ABCB11 ABO ADAR ADCY3 BAZ1B BMAL1 C2CD2L CABP1 CADM3 CAMTA1 CD33 COX19 DCAF4 DMGDH ENAH FAM171B FRK FSHB FTO GIMAP7 GNAT2 GSDMD GTPBP1 HLA-DRB1 HNF4A HSD17B12 IKZF3 IL4R LIPA LRRC25 LRSAM1 MACF1 MC4R MLLT10 MS4A4E NECTIN2 NLRP3 NPEPL1 NR1H3 ONECUT1 ONECUT2 PATJ PDE4B PLTP PPM1G PSD4 PTPN2 PYGB RCOR3 RGS6 SERPINA1 SLC2A2 SLC38A4 SLC6A1 SOX5 STAT3 TLR10 TMEM18 TNFRSF1A TRAIP TUBD1 WDR72 XPNPEP3 ZBED8L ZDHHC18 ZNF235 ZNF573

Column: pgen.1010161.s047.xlsx-BMI_DEP-nearestGene
Caption: 131, 915 and 924 associated with CAD, SBP and DBP respectively, conditionally on depression. (**S7 Table**)  CondFDR 0.01 Trait2 vs DEP Loci.(XLSX)  Click here for additional data file
Genes (195): ABHD17C ACAP2 ADAM29 ADARB1 ADCY3 ADCY9 ADGRL2 AGBL4 AKAP6 ALPK1 ANKDD1B ARAP1 ARHGAP15 ASB4 AUTS2 AXIN1 B3GALNT2 BACE2 BCL2 BLTP3A BMAL1 BNC2 BPTF BTBD7 C12orf42 CACNA1D CADM1 CADPS2 CALCR CCDC171 CCK CCNE1 CD47 CLIP1 CLVS1 CNNM2 COBLL1 COL16A1 COP1 CPNE4 CPS1 CRB2 CRTC1 CSNK1G2 CTBP2 CTNNA2 DDC DHH DNAJB2 DNALI1 DOCK1 EHBP1 ELP3 EPB41L4B ERBB4 ETV5 FAF1 FAIM2 FBXL17 FBXO21 FHIT FIGN FLT3 FOXO3 FOXP2 FTO FXR1 GALNT16 GALNT9 GBE1 GGNBP2 GIPR GNB1 GPRC5B GRID1 GRP GSS GTF2I HCRTR2 HHIP HIF1AN HIP1 HIVEP1 HS6ST3 IFNGR1 INKA2 INO80E INPP4B ITIH1 KBTBD8 KCNG3 KCNH6 KCNJ12 KCNK3 KCTD15 KCTD8 KDM4C L3MBTL3 LEMD2 LIN7C LINGO1 LINGO2 LMX1B LRP1B MACROD2 MAGI2 MAP2K5 MARK3 MAST4 MFAP3 MON1A MRAS MSI2 MTIF3 MTOR NCAM1 NEGR1 NEK6 NFAT5 NLRC3 NPBWR2 NRXN2 NRXN3 NUCKS1 OLFM4 PANK4 PATJ PDE1C PDS5B PDXDC1 PDZRN4 PGPEP1 PIK3R3 PMS2 PPARG PPP1CB PRKN PRMT7 PTPN2 PURG RAB27B RAB3GAP1 RASA2 RBFOX3 RCAN2 RERE RFLNA RGS17 RHBDD1 RNH1 ROBO2 RPTOR SCARB2 SDK1 SEC16B SETBP1 SGCZ SGF29 SKAP1 SLC1A3 SLC22A3 SLC39A13 SLC39A8 SMG6 SOX5 SSBP3 STAG1 SWI5 SYT4 TAL1 TCF20 TCF7L2 TCTN1 TLK1 TMEM18 TNNI3K TNRC6B TOMM40 TRAF3 TRAFD1 TREM2 TRIM66 TRPS1 UBE2R2 VEGFA VIL1 VWC2 WNK1 WNT9B YWHAZ ZC3H4 ZCCHC7 ZNF101 ZNF536 ZNF646

Column: pgen.1010161.s047.xlsx-TG_DEP-nearestGene
Caption: 131, 915 and 924 associated with CAD, SBP and DBP respectively, conditionally on depression. (**S7 Table**)  CondFDR 0.01 Trait2 vs DEP Loci.(XLSX)  Click here for additional data file
Genes (146): ABCA1 ADGRV1 AFF1 ARL15 AURKB BACE2 BCL2L11 BEND3 BMAL1 BMF BNC2 BPTF BTN3A2 C4orf17 CCAR2 CDKN1A CEP68 CMIP CNTN2 COBLL1 CPEB3 CPT1A CREB3L3 CSGALNACT1 CYP26A1 CYP26B1 CYP7A1 DRAM1 DRD2 EBF2 EYA2 FAF1 FAM131C FBXL17 FGF21 FGFR2 FTO GADD45G GALNT2 GAS6 GCHFR GPR180 GSE1 HAVCR1 HCAR1 HGFAC HNF4A HPN HTR4 IGF2BP2 IL31RA INHBE INPP5A INSR IRAG1 JMJD1C KANK4 KCNG3 KDM4B KPNA5 LDB1 LILRA3 LMF1 LPA LRCH1 MACF1 MACROD1 MAFF MAP2K7 MAPDA MCU MERTK MITF MNDA MYBL2 MYO1F NF2 NFAT5 NOSTRIN NOVA2 NPC1 NR1H3 NRP2 NRXN1 OPTC OTUD7B PCK1 PDE10A PDXDC1 PEMT PEPD PGS1 PLTP PPARG PRKAG3 PRSS3 PTPN3 RAB5B RALY RBFOX1 RELB RFLNA RNF150 RPH3A RPS6KA1 RREB1 SCAF11 SCARB1 SEPTIN7 SHBG SLC39A8 SLCO1B1 SNX10 SNX13 SP1 SPRY4 SULF2 SUN2 TANGO2 TBKBP1 TCEA3 TCF12 TET1 TLE3 TMEM106B TMEM175 TMEM176A TMEM59L TMIGD1 TMPRSS11E TNFAIP8 TNFSF10 TOP1 TPH1 TRIM41 TRIM65 TSNARE1 UBALD2 USP3 VEGFA VMP1 YKT6 ZCCHC10 ZFP64 ZNF101 ZNF19

Column: pgen.1010161.s047.xlsx-LDL_DEP-nearestGene
Caption: 131, 915 and 924 associated with CAD, SBP and DBP respectively, conditionally on depression. (**S7 Table**)  CondFDR 0.01 Trait2 vs DEP Loci.(XLSX)  Click here for additional data file
Genes (116): ABCA5 ABCB11 ABCB4 ABCG8 ACVR1C ADH1C ALDH1A2 ALPL ANGPTL4 APOL3 ARHGEF15 BRAP CACNG4 CCDC93 CDK2AP1 CHLSN CLEC16A CMTM7 CNPY3 COL4A2 COX5A COX7B2 CSNK1G3 CUZD1 CYP26A1 CYP7A1 DCAF15 DHODH DIP2B DLG4 DMTN DNAH11 DNAJC13 DOCK7 DOK7 DUS2 DUSP3 EHBP1 ELOC EVI5 FAM120A FHIT FRK FRMD4A FUT2 FXR2 GFRA3 GGCX GPAM H3-3B HBS1L HIP1 IGF1 IGF2R KCTD6 KIF13B KLHDC7A KPNB1 LARGE1 LDLRAD4 LIMS2 LIPG LITAF LLGL1 LRRFIP1 MACO1 MTARC1 MYLIP N4BP2L2 NFIA NPC1L1 NXPH1 PAK1 PCOLCE2 PCSK6 PGS1 PHLDB1 PITPNC1 PKN3 PLEC PLEKHG1 PPP4R4 PRKCA PRMT6 PTPRJ RBM39 REPS1 RGS19 RPL29 SCYL3 SEC14L3 SKAP1 SLC17A3 SLC39A8 SMARCA4 SNX13 SNX17 SOCS6 SORT1 ST3GAL4 STOML1 TCP11 TIMCC TIMD4 TM4SF5 TMIGD1 TMPRSS11E TMPRSS6 TRIM5 TRIM59 TRPS1 ZBTB45 ZC3H7B ZDHHC18 ZFPM1 ZNF101

Column: pgen.1010161.s047.xlsx-CAD_DEP-nearestGene
Caption: 131, 915 and 924 associated with CAD, SBP and DBP respectively, conditionally on depression. (**S7 Table**)  CondFDR 0.01 Trait2 vs DEP Loci.(XLSX)  Click here for additional data file
Genes (87): ABCC10 ABCG8 ABO ANGPTL4 APOB ARHGEF26 ATP2B1 BCAM BCAS3 BLTP3A BMAL1 BRAP CARS2 CAVIN1 CDH13 CELSR2 COG5 COL4A2 CTRB2 CTSS DAB2IP EDNRA FAM177B FCHO1 FES FGD5 FGF5 FHL5 FLT1 FOXC1 GDPD5 GIGYF2 GUCY1A1 HDAC9 HHIPL1 HTRA1 IL6R INHBC INPP5B ITGB5 JCAD KCNK5 LDLRAD2 LIPA LMOD1 LOX LPL LRFN5 MAT2A MMP13 MORF4L1 NME9 NOA1 NOS3 PALLD PARP12 PCNX3 PCSK9 PHACTR1 PLAUR PLCB3 PLPP3 PPP1R3G PREX1 RHOA RPP30 SCARB1 SEMA5A SKIC2 SLC22A3 SMAD3 SMARCA4 SMG6 SNRPD2 SREBF1 SVEP1 SWAP70 THADA TMEM106B TNS1 TSPAN14 VEGFA ZC3H12D ZEB2 ZNF385D ZNF652 ZNF831

Column: pgen.1010161.s047.xlsx-TC_DEP-nearestGene
Caption: 131, 915 and 924 associated with CAD, SBP and DBP respectively, conditionally on depression. (**S7 Table**)  CondFDR 0.01 Trait2 vs DEP Loci.(XLSX)  Click here for additional data file
Genes (108): ABCA1 ABCA5 ABCB11 ABCG8 ACRBP ACVR1C ADH1C AKNA ALOX5 ARHGEF15 ASAP3 ASGR1 BCAS1 BMPR2 BRAP C2orf42 CASP8 CCL28 CDK2AP1 CETP CHD6 CHLSN CMTM6 COL4A2 CSNK1G3 CYP1A2 CYP26A1 CYP7A1 DHODH DMTN DNAH11 DNAI7 DNAJC13 DNMT3B DPP10 DUS2 EPCAM ERGIC3 FAM120A FAP FFAR4 FHIT FRK FRMD4A FXR2 GPAM GRB7 HACD1 HAVCR1 HBS1L HGFAC HIP1 HK1 HMGN1 IGF2R IL7R INSIG2 KANK4 KCTD6 KIF13B KLHL8 KPNA1 LIMS2 LIPA LIPG LLGL1 LRRFIP1 LY96 MACO1 MLXIPL MYLIP N4BP2L2 NPC1L1 NYNRIN PGS1 PHLDB1 PITPNC1 PLCE1 PLEC PPP4R4 PPP5C PROCA1 PTPRJ RAB2A RAC1 RELB REPS1 RPL29 RSRC1 SCARB1 SERTAD2 SLC39A8 SMARCA4 SMG6 SORT1 SSR1 ST3GAL4 ST8SIA6 TCP11 TMIGD1 TMPRSS11E TNFAIP8 TRPS1 UBASH3B UBE2L3 USP34 ZER1 ZNF90

Column: pgen.1010161.s047.xlsx-SBP_DEP-nearestGene
Caption: 131, 915 and 924 associated with CAD, SBP and DBP respectively, conditionally on depression. (**S7 Table**)  CondFDR 0.01 Trait2 vs DEP Loci.(XLSX)  Click here for additional data file
Genes (601): ABCA1 ABHD17C ACHE ACVR1C ADAMTS8 ADAMTS9 ADCY3 ADCY5 ADGRV1 ADH1B ADORA1 ADRA2C AFAP1 AGBL4 AGPAT4 AHRR AIG1 AKAP13 AKR1B1 ANK2 ANK3 ANKRD30A AP3D1 APCDD1L APOE APOH APOLD1 ARHGAP24 ARHGAP25 ARHGAP26 ARHGAP29 ARHGAP35 ARHGAP42 ARHGEF17 ARHGEF25 ARL14EP ARL15 ARPC2 ARVCF ASB15 ASCC2 ASTN2 ASXL3 ATOSB ATP12A ATP1B1 ATP2B1 ATRNL1 ATXN1 BAG3 BANP BATF2 BCAR3 BCL2 BICC1 BICRAL BMAL1 BMP6 BMPR1B BRD3 BZW2 C12orf75 C1GALT1 C1orf21 C20orf203 CACNA1C CACNA1D CACNA1E CACNB2 CACNB4 CALB2 CALN1 CAMK2N1 CAPRIN1 CASZ1 CBFA2T3 CCDC170 CCDC197 CCDC6 CCT2 CDC123 CDC25A CDCA7 CDH13 CDK14 CDK6 CDKAL1 CDKL1 CENPP CEP170 CFAP74 CHD6 CHID1 CLN8 CLOCK CLPB CMIP CNOT4 CNTN5 CNTNAP5 COL15A1 COL21A1 COL4A4 COPS4 CPEB4 CPS1 CPXM1 CRB1 CREB5 CRIM1 CRK CSNK1G3 CTNNA2 CUX2 CWC27 CYBRD1 CYP11B2 DAZAP1 DCDC1 DDX5 DENND2A DGKB DGKH DGLUCY DHX33 DLG2 DLK1 DNAAF10 DNAH11 DNAH2 DNAH3 DNAJC12 DNM3 DOCK8 DOK2 DPEP1 DPYSL2 DTD1 DVL1 EAF2 EBF2 EDNRA EEFSEC EEPD1 EIF2AK4 ENPEP ENSA EPB41L2 ERBB4 ERICH1 ESRRG ETV1 EVA1C FAM13A FAM174B FAM193A FAM78B FAM91A1 FARP2 FBN2 FBRSL1 FBXL17 FBXL7 FBXW2 FCGRT FER FERMT2 FES FGD5 FGD6 FGF5 FGF9 FHL2 FHOD3 FIP1L1 FLT3 FLT4 FN1 FNDC1 FOSL2 FOXC1 FOXK1 FOXN3 FOXO3 FOXO6 FRYL FTMT FUT2 FUT8 FYN GCH1 GDF2 GEM GIPC2 GLIS3 GNA11 GPATCH2 GRIK4 GRIN2B GSDME GTF2B GTF2IRD1 HDAC4 HDAC9 HECW2 HGFAC HHIPL1 HIF3A HIPK2 HIVEP2 HM13 HMGA2 HPSE2 HRCT1 HRH1 HS6ST3 HSPA4 HTR4 HTRA1 IDH2 IGF1 IGFBP3 IL6 ING1 INO80 INPP5A INSR IPO11 IRAK1BP1 IRF5 IRF6 IRX1 ITGA9 ITGB5 ITPR1 JPH2 KANK1 KAT2B KCNJ5 KCNK17 KCNQ2 KCNQ5 KDF1 KDM2B KDM4B KDM5A KIAA1217 KLF14 KLF2 KLHL23 KLHL29 KPNA1 KPNA2 LAMA4 LATS2 LCN12 LCORL LDB2 LEF1 LHFPL2 LIMD1 LMO1 LOXL1 LRBA LRCH1 LRP5 LRRC10B LRRC69 LRRTM4 LSP1 LTB4R LTBP2 MAD1L1 MAML2 MAPK4 MAPKAP1 MARK3 MARK4 MAST4 MBD5 MCC MCF2L MDFIC MECOM MEF2A MEIS1 MERTK METRNL MLIP MLLT6 MLXIPL MORN5 MRAS MTF2 MTHFR MXI1 MYBPC2 MYH11 MYH6 MYO5A MYO9B NAA16 NBEAL1 NBN NCALD NCAM1 NCAPD3 NDUFAF6 NEBL NEDD4L NEK1 NEK10 NEK6 NFATC2 NFIA NFKBIA NFU1 NHERF2 NHLRC2 NIBAN2 NKX2-2 NNT NOS3 NOX4 NPAS2 NPNT NRCAM NRG4 NRXN1 NUP93 NXPE2 OASL ODAD2 OLIG3 OVOL1 PACRG PALLD PAQR8 PARP1 PAX2 PAX8 PBX1 PCCB PCDH17 PCDH18 PDE10A PDE11A PDE3B PDE5A PDGFC PDP2 PEPD PGPEP1 PHACTR1 PHACTR2 PHACTR4 PHF13 PHLDB2 PHTF2 PITPNM3 PKD2L1 PKP4 PLCB1 PLCE1 PLEKHG1 PLEKHH1 PLK2 PLXNB2 PODXL POM121C POP4 PPP1R1C PPP2R2D PPP2R5E PPP4R3B PRDM16 PREX1 PREX2 PRKAB1 PRKACG PRKAG2 PRKAR2B PRKCE PRKD3 PRKG1 PRLR PRMT2 PRR16 PRRC2B PRRX2 PSMD11 PSPH PTEN PTK2 PTP4A2 PTPRD PXDNL QTMAN RAB11FIP5 RAB1A RAD51B RAD52 RAF1 RAPGEF2 RAPGEF4 RAPGEF5 RBBP8 RBFOX1 RBM20 RBM24 RBM47 RBMS1 RBPMS RC3H2 RCAN2 REEP1 RERE RGL3 RGS6 RHCG RIMS1 RNASEH2B RNF130 RNF168 RNF213 ROBO1 RORA RORB RPP25 RRBP1 RSRC1 RXFP2 RYK SAG SARDH SEMA3A SEMA4A SENP2 SEPTIN9 SERPINA1 SF3A3 SFI1 SGCD SGCZ SGIP1 SGMS1 SH3TC2 SHB SHROOM3 SIK3 SIRPA SLC18A1 SLC20A2 SLC22A3 SLC24A3 SLC25A26 SLC25A37 SLC35F1 SLC3A2 SLC5A1 SLC7A1 SLC8A1 SMAD7 SMARCA2 SMG6 SMOC1 SMOX SND1 SNRNP70 SNX21 SNX31 SORBS3 SORCS3 SOX13 SOX5 SOX6 SP140L SPATS2L SPC25 SPECC1 SPINT2 SPRY2 SPSB1 SRCAP SRSF3 STARD13 STARD6 STAU2 STIM2 STMND1 STRN3 SUGCT SVEP1 SYMPK SYNE1 SYNPO SYT1 TASOR TASOR2 TBL1XR1 TBR1 TCEANC2 TCF4 TCF7L1 TCF7L2 TENM2 TENM3 TENT5A TERT TEX14 TFAP2D TFCP2L1 TG TGFB2 THADA THSD7B TLE4 TMEM108 TMEM161B TMEM26 TMEM51 TMPRSS5 TNFAIP8 TNRC6A TNRC6B TNS1 TNS3 TOP3A TP63 TPPP TRAPPC9 TRHR TRIO TRIOBP TRIP12 TRMT10C TRPC4 TRPM7 TSHZ1 TSNARE1 TSPAN14 TTN UBAP1 UBASH3B UBE2E2 UBE2E3 UBE2I UBE4A UBN1 ULK4 UMOD UMODL1 UNC13D UPF3A USP36 VAT1L VEGFA VPS53 VSIG2 VTI1A WASF3 WDR7 WDR72 WDR90 WNT2B WNT3 WNT9A WT1 XPNPEP3 XPR1 YEATS2 YES1 YOD1 ZBTB38 ZBTB46 ZC3HC1 ZFAT ZFHX4 ZFP36L1 ZFYVE1 ZKSCAN1 ZMAT2 ZNF101 ZNF160 ZNF208 ZNF234 ZNF250 ZNF318 ZNF362 ZNF366 ZNF385B ZNF385D ZNF423 ZNF521 ZNF618 ZNF638 ZNF823 ZNF827 ZNF831 ZNF875 ZNRF3

Column: pgen.1010161.s047.xlsx-HDL_DEP-nearestGene
Caption: 131, 915 and 924 associated with CAD, SBP and DBP respectively, conditionally on depression. (**S7 Table**)  CondFDR 0.01 Trait2 vs DEP Loci.(XLSX)  Click here for additional data file
Genes (161): ABCA1 ABCA8 ABCC8 ACOXL ADRB1 AK5 AKNA AKT1 ALDH1A2 ANKRD62 AOAH AOC1 ARHGEF28 ARL15 ARMC2 ATXN2 AUTS2 BLTP3A BPTF BTNL9 CADPS CCDC92 CELSR2 CEP41 CEP68 CHD7 CMIP CNIH3 COBLL1 COL18A1 COLEC11 CRYBA2 CSGALNACT1 CSMD1 CYP26A1 DAGLB DENND1A DGKG DOCK6 DTX4 DZANK1 EML1 ERLIN1 EYA2 FAM13A FOXO6 FRK FTO GALNT2 GPAM GRB7 HES4 HIP1 HNF4A HSPA4 HTR4 INHBE INSR IQGAP2 IRF2BP1 ITGAM ITLN2 KCND3 KIT KLF14 KNL1 LHX9 LIPG LMF1 LMO7 LPA LRCH1 MACF1 MAP3K5 MERTK MFAP3 MIDEAS MLXIPL MTARC1 MYBL2 MYO1F NAP1L4 NBEA NCOA2 NCOA3 NCOR2 NECTIN2 NFAM1 OTUD7B P2RY6 PCIF1 PCK1 PCSK6 PDGFC PEPD PGS1 PHIP PLA2G6 PLPP3 PNLIPRP2 PNPLA3 POC5 POLD3 PPARG PPP2R2C PRICKLE2 PRMT6 PTTG1IP RANBP17 RBM20 RBMS1 REPS1 RET RNF24 RRAS2 RSPO3 RYR3 SCAF1 SH3RF3 SHQ1 SIK2 SIK3 SIPA1 SLC12A3 SLC19A3 SLC25A44 SLC39A8 SMPD3 SNX10 SNX13 SP1 SPRY2 STAG1 SYT10 TBKBP1 TCEA3 TCF15 TGM7 TIPIN TMED5 TMEM106B TMEM175 TMPRSS11E TPH1 TRANK1 TRIM2 TRPS1 TSC22D2 TSEN15 TTC39B TYW1 UBASH3B UBE2L3 UHRF1 VEGFA VPS53 WBP1L WWTR1 ZC3H12C ZFAND4 ZNF512B
